Source: Rummagene, which extracts columns of genes from supplementary tables. Genes are given as human symbols even where the study used another organism, and not in the table's order.

Genes (150): FKBP4, AATF, TAF15, METAP2, CSTF2T, AKAP8L, U2AF2, DDX52, SF3A3, HNRNPUL1, SRSF9, FXR2, UPF1, UTP3, XPO5, IGF2BP2, SAFB2, ZRANB2, LARP4, GEMIN5, WDR3, RBM5, DHX30, TARDBP, HNRNPM, FAM120A, PUM1, CPEB4, WDR43, GRWD1, EIF3H, ZC3H8, ZNF800, PHF6, IGF2BP3, KHSRP, RPS3, GNL3, G3BP1, KHDRBS1, SRSF7, STAU2, SRSF1, SSB, LARP7, BUD13, NOLC1, PUS1, FTO, SBDS, AGGF1, FASTKD2, PRPF8, IGF2BP1, SUB1, MATR3, RBM22, PTBP1, TIAL1, CSTF2, SF3B4, GPKOW, YBX3, HNRNPC, NPM1, HLTF, XRCC6, XRN2, BCCIP, DDX21, EWSR1, LIN28B, FASTKD4, EIF4G2, PABPC4, RO60, DDX24, PABPN1, ZC3H11A, AQR, BCLAF1, SFPQ, SAFB, LSM11, AKAP1, U2AF1, SUPV3L1, EXOSC5, CPSF6, GRSF1, PRPF4, FXR1, TIA1, DKC1, DDX55, ABCF1, APOBEC3C, NOL12, DDX6, NSUN2, QKI, PCBP1, HNRNPL, SUGP2, DROSHA, FMR1, FUBP3, POLR2G, ZNF622, RPS11, EIF3G, NIP7, MTPAP, PUM2, NONO, HNRNPU, SMNDC1, NCBP2, UCHL5, DDX42, DDX3X, DDX51, DGCR8, TRA2A, HNRNPK, CDC40, YWHAG, PPIG, SERBP1, UTP18, EFTUD2, SLTM, NIPBL, PCBP2, NKRF, ILF3, RBM15, EIF3D, SF3B1, WRN, FUS, HNRNPA1, GTF2F1, RBFOX2, SND1, AARS1, PPIL4, SDAD1, DDX59, SLBP
Column: 41598_2019_47552_MOESM4_ESM.xlsx-A_total_ENCODE_list-RBP_name
Caption: assigned localization using manual curation of the RBP Image Database (http://rnabiology.ircm.qc.ca/RBPImage/). This resulted in **3**  Suppl. Table 3

Genes (147): FMR1, TIAL1, TARDBP, SND1, FUS, SUPV3L1, RBFOX2, EXOSC5, GRWD1, STAU2, PRPF8, SAFB2, DDX42, MATR3, LIN28B, AGGF1, SMNDC1, NONO, FKBP4, RPS11, DGCR8, PUM2, PHF6, RPS3, EIF4G2, UTP3, EFTUD2, U2AF2, METAP2, SRSF9, PTBP1, ILF3, BCLAF1, SBDS, ZNF800, DDX51, TRA2A, IGF2BP3, HLTF, EIF3H, XPO5, CPEB4, SDAD1, SUGP2, PRPF4, RBM5, AQR, DDX55, G3BP1, DDX3X, DDX24, NKRF, APOBEC3C, DDX59, SF3B1, FAM120A, SERBP1, AKAP1, PABPC4, LARP7, FASTKD2, PCBP2, RO60, SAFB, ZRANB2, MTPAP, DDX21, FXR1, EWSR1, GPKOW, DROSHA, LARP4, EIF3D, NIPBL, PPIL4, FASTKD4, NSUN2, BUD13, HNRNPK, SF3A3, AARS1, YBX3, GRSF1, NPM1, SLBP, ZC3H8, CSTF2T, SUB1, QKI, ZC3H11A, HNRNPC, IGF2BP1, CSTF2, AKAP8L, GNL3, PUM1, WRN, LSM11, EIF3G, NIP7, PUS1, XRCC6, FXR2, TIA1, NOLC1, YWHAG, SFPQ, BCCIP, IGF2BP2, CDC40, ABCF1, WDR43, SF3B4, DDX6, NCBP2, SLTM, PABPN1, HNRNPA1, FUBP3, HNRNPL, POLR2G, PPIG, HNRNPU, SSB, U2AF1, UPF1, SRSF1, RBM15, DKC1, TAF15, XRN2, GTF2F1, GEMIN5, ZNF622, RBM22, HNRNPM, WDR3, DHX30, KHSRP, PCBP1, HNRNPUL1, CPSF6, UTP18, SRSF7, KHDRBS1, FTO, UCHL5
Column: 41598_2019_47552_MOESM4_ESM.xlsx-A_total_ENCODE_list-ENSGID
Caption: assigned localization using manual curation of the RBP Image Database (http://rnabiology.ircm.qc.ca/RBPImage/). This resulted in **3**  Suppl. Table 3

Genes (35): NIP7, DKC1, NKRF, ZC3H8, DDX24, NOL12, TRA2A, HNRNPUL1, LARP7, XRN2, NPM1, PABPC4, GNL3, PHF6, FASTKD2, SSB, NSUN2, WDR3, ABCF1, AATF, DDX52, ZNF622, BCLAF1, NOLC1, WDR43, AARS1, SUB1, ILF3, DDX21, XPO5, RO60, SBDS, UTP18, UTP3, LIN28B
Column: 41598_2019_47552_MOESM4_ESM.xlsx-B_nucleolar_RBPs-RBP_name
Caption: assigned localization using manual curation of the RBP Image Database (http://rnabiology.ircm.qc.ca/RBPImage/). This resulted in **3**  Suppl. Table 3

Genes (32): ILF3, SUB1, NOLC1, UTP18, SBDS, RO60, TRA2A, DKC1, NPM1, UTP3, DDX24, PABPC4, PHF6, WDR43, AARS1, BCLAF1, NIP7, LIN28B, WDR3, NSUN2, NKRF, FASTKD2, HNRNPUL1, DDX21, ZNF622, ZC3H8, XRN2, LARP7, SSB, XPO5, ABCF1, GNL3
Column: 41598_2019_47552_MOESM4_ESM.xlsx-B_nucleolar_RBPs-ENSGID
Caption: assigned localization using manual curation of the RBP Image Database (http://rnabiology.ircm.qc.ca/RBPImage/). This resulted in **3**  Suppl. Table 3

Genes (73): PPIL4, PABPN1, SF3B4, CDC40, MTPAP, PRPF4, NONO, CSTF2T, BUD13, HNRNPK, RBM5, EIF4G2, UCHL5, GPKOW, BCCIP, PUM2, HNRNPU, SF3A3, SFPQ, TIAL1, EIF3D, EFTUD2, SERBP1, GRSF1, CPEB4, SRSF1, U2AF2, AGGF1, EWSR1, EIF3G, PUS1, DDX6, ZRANB2, TARDBP, RPS11, AKAP1, SLBP, PCBP1, RBM15, FAM120A, FASTKD4, DROSHA, PTBP1, TAF15, SUGP2, YBX3, CPSF6, DGCR8, FKBP4, LSM11, DDX59, RPS3, SRSF9, METAP2, HLTF, EIF3H, AQR, DDX42, SMNDC1, DDX3X, LARP4, DDX55, FUS, G3BP1, PPIG, PRPF8, RBFOX2, WRN, KHDRBS1, GEMIN5, SUPV3L1, DHX30, SRSF7
Column: 41598_2019_47552_MOESM4_ESM.xlsx-C_non_nucleolar_RBPs-RBP_name; 41598_2019_47552_MOESM4_ESM.xlsx-C_non_nucleolar_RBPs-ENSGID
Caption: assigned localization using manual curation of the RBP Image Database (http://rnabiology.ircm.qc.ca/RBPImage/). This resulted in **3**  Suppl. Table 3

Genes (2388): WDR27, MPV17, LRRFIP1, MARCKSL1, ZCCHC7, EIF6, ERGIC1, PRELID1, ACTN1, GOLGA4, KANSL2, HUWE1, ZNF248, LGALS3BP, SPRY4, SPDYA, CEP192, TAF1D, PCK1, PANK2, CSNK2A2, GABRE, NRBP2, MOV10, MAFG, SLC35D2, GALNT16, LDLR, PGAP6, BRAF, VPS11, CHRD, DGAT1, H3-3B, ESYT1, TMED10, FBXO43, ARHGAP19, ACSL3, LIPC, GAPDH, SNX9, SON, CASK, DLK1, TM9SF3, ATF2, DVL3, PHKA2, SIM2, NR2F1, SLC7A1, CNPY2, ZNF778, PCSK1N, EIF1, LMNA, TUFM, MIA2, ENO3, SBDS, MOGS, PLCG1, CXADR, GAK, BRD2, TOP3B, COCH, ENGASE, STIP1, CCNH, UBA52, RTN4, STIM1, EHBP1L1, SENP6, CTPS1, SLC30A10, CIRBP, ECE1, PRODH2, C20orf204, CLASP1, FDFT1, ACBD4, DOK4, FAT1, PIP5K1A, APP, COL18A1, RPL36, SERPINA7, POLR3H, GBA2, CRACR2B, PUM1, GTF2IRD1, COL4A5, PIEZO1, CGNL1, SPAG4, SERPINF1, PTPN18, LRPAP1, ZNF282, FAM169A, RPUSD1, SLC2A8, RPSA, EOGT, DHRS4, UBE2K, ING5, COX6A1, INO80E, VDAC1, MRPL43, ITGA2, CP, RABGGTB, CEP164, FAM117A, PRPF6, YJEFN3, AGRN, IPO4, SGSH, SUGP2, FGB, FUBP3, RPS10, METTL26, KCNQ1, OAZ1, TUBB, AFP, PHLDB1, ATRX, MAFK, DAZAP1, NFE2L1, PCOLCE, NOTUM, DNASE1, RPL32, PXDC1, ONECUT1, MIDEAS, GNAS, SLC1A5, EIF4G1, RPUSD4, GRINA, SPPL2B, EEF1A1, PROX1, DEK, TANK, SEMA4C, RAD23B, RALA, GAMT, HDAC11, COPA, SLC35E1, CLTC, ORMDL3, NFATC2IP, AEN, ITM2C, RAPGEF1, CALCOCO1, MAP3K1, APOA1, SNRNP27, DAG1, ETFB, SPARC, ARAP1, BFAR, BTF3, STC2, RIN1, PPP6R3, ITGAV, ARFGAP1, ASL, TCFL5, KIAA1217, MLEC, RETSAT, NME4, APOC1, TCEA2, MPP1, HSPA8, CORO1C, WNK1, KHSRP, AGT, EEF1B2, COL9A2, F2, PRKCSH, SKIDA1, MYRF, SNAI3, HNRNPDL, TAOK1, FCGRT, TNS1, CLN6, SLC7A5, ANKRD23, PRTG, PRDX2, RFC1, EPAS1, SYNJ2, SPHK1, XPO5, SSR3, ITPR3, ZNF12, RBP4, MED16, ATP6V0C, METAP1D, ANO9, MACROH2A1, SRSF5, ALCAM, PNRC1, CHD4, RPL11, ENO1, CTNND1, BBC3, IDH3B, ITM2B, CBLN3, LBX2, DNAJC10, MFSD12, RNASEK, ARLN, CIDEB, SLC6A8, CAPN1, BHLHE40, RNF4, FTL, MKNK2, GPI, GATD1, SH2B1, TMEM243, NUMB, NHERF2, GIPC2, RNF166, RUNX1, PPP4R3A, NOP56, USP7, E2F3, PPAT, MBNL3, RNF31, MBTD1, CPN1, RNF213, NGDN, GLYR1, USP1, ARSB, ANKHD1-EIF4EBP3, SERTAD2, XRCC3, LTB4R, ARPC4-TTLL3, UQCRC1, DKC1, ZNF638, RAD52, MTF2, LRIG1, NLGN2, VHL, RAD54L, C1QTNF6, RAC3, ZNF692, ZNF346, PTMS, SEC63, HMGA2, LMO7, SCAF11, CAPN15, MON2, ATOSA, TONSL, PKP4, MAP2K2, RBM17, HADHA, SLC38A3, ZBTB1, PDIA3, HNRNPA2B1, REPIN1, FKBP2, MLLT10, ZNF232, ASPSCR1, TTI1, CHD2, NKX3-2, FZD5, UBE2H, ITGAE, SERF2, PABPC1L, HMGCS1, PLBD2, FBXL19, RNF216, EIF3K, LRRC42, ZNF580, CD63, TTC31, THOP1, PSMC5, PLEKHG4, SAP130, APMAP, UBE2D3, SPDYE1, SMO, GRN, SLC16A3, DDOST, DNAJB11, ADAM10, WDR26, RPL38, SLC4A11, ADAT2, FBXO31, ZFAND2B, SLC2A11, STARD4, FBLN1, CNOT11, TGFBR3, ZNF331, GDI1, TTC3, CKLF-CMTM1, NREP, TSR2, SMAD2, SSUH2, RRP7A, TRIM47, NCAPH2, MYH9, ARFGEF3, ALDH18A1, SSR1, NPC1L1, RPL18, ELF2, LSM8, ZBTB25, CCDC200, DOCK5, RIC8A, GNB1, ODAD3, LAMC1, DIAPH1, BPTF, CPT1A, PIGT, SLC52A2, CHMP1A, EDRF1, PPM1G, PRKDC, PNN, METTL16, SHPK, RPS18, GASK1B, SH3GLB2, ZNF281, JRK, TRIO, C4B, SREBF2, SEMA4G, E2F1, CUTA, MORF4L2, IRF2BP1, AGPAT5, NDST1, SCAPER, CDK6, RELN, GATAD1, CRY2, PLEKHB1, RPL17, PEBP1, NAA15, LSG1, TTLL11, C2, CORO7, RHOT2, ASXL1, CLU, IQGAP1, EIF4A3, MORC2, FGFR4, RAB11FIP4, UVSSA, USP14, MYO1B, MCM5, GALT, HTRA2, C6orf62, HCFC1, CLASRP, RPS13, PDCD11, SIKE1, DDX54, CYP2W1, SRRM1, RGS12, SEMA6B, ECHDC2, SEC16A, QSOX2, FOXK1, RNH1, SAT1, NOP14, ATP6V0A1, TOMM40, AJUBA, HNRNPLL, TTLL3, NUMA1, CLPTM1L, TLE5, SNORC, ABLIM1, CXXC1, PDE3B, SPG7, SLC35H1, VPS13A, PHIP, MTCL2, MYBL2, MFSD8, IGFBP1, CDR2, SDR39U1, TMEM165, ZFP36L1, TMEM63A, SAMD1, MICALL2, SERPINF2, ABCB4, HLA-C, MINK1, ARHGEF11, DLST, SLC38A2, CHD3, TIAL1, RPL13A, CEP295, PLEC, TTC39B, CFAP410, SLC37A4, PSMB4, TACC3, LARP1, GOLGA3, PPP1R35, PIP4P1, RREB1, PCK2, DUSP6, SMCR8, LEMD2, MCM2, ATXN2L, PCBP1, BRI3BP, ABCD4, ADRM1, CDC42BPB, SND1, YWHAH, KDM3B, NSD2, RPL4, RBM28, CLPTM1, DDRGK1, USP34, GGT1, GSE1, RAB1B, FASTK, A1BG, FNTA, RPS6, SACK1A, NDUFA10, SLC38A10, TPM1, ADAM9, COX4I1, ERP44, FRMD8, HMGCR, AK2, LMAN2, PAH, GOLM2, GLB1, SLC25A36, EEF1D, HGS, PROC, PRCD, TELO2, UNC93B1, IRF2BP2, KCTD11, ALMS1, CD320, PPP1CA, REEP6, RRP12, CCDC61, RTEL1, ABCC10, CEMP1, WDR83, PTBP2, DNAJC5, TMEM198, MAN1A1, UBN1, SLC39A14, SET, LCAT, INTS1, ZMYND19, ZNF277, RNF145, DENND4B, ANXA4, P4HB, ENOSF1, ARHGEF7, CX3CL1, TSC2, MTMR12, TECR, FZR1, SOX9, CCDC82, PACS2, SHCBP1, NMT1, KCMF1, USP9X, NT5DC2, CEBPD, BCL9L, MAZ, CUL4A, CKB, TOP1MT, SNX32, PCYT2, ANKRD17, MTG2, C2orf72, LASP1, CIAO1, CBX2, HNRNPH1, ALB, KMT2D, RPL39, SPEN, ATP11A, MCFD2, ARL6IP4, TRIM25, ADCY6, RBM25, ZNF154, STAT3, ARHGEF16, LSM14B, ZNF664, PTPN12, B4GALT1, KLHL8, TUBGCP6, CNOT2, SOX12, HGFAC, SMURF1, NUP214, SOBP, RRS1, ENDOV, SEC31A, SLC29A1, RBKS, GOLPH3, H1-0, CD2AP, CEBPA, CYTH2, NEU4, AMBP, METTL22, FAAP100, ESPN, ZCCHC2, APOL1, SAFB, SRP72, BCL2L2, FKBP1A, AP2M1, GPHN, HDAC6, FRS2, LZTS3, DAGLA, TMEM14B, KDM6B, CLEC16A, GATA4, DCAF6, UGGT1, FIGN, ITIH3, EP400, SERPINH1, AGFG2, TRAM1, ASB1, EVL, PRR7, KCTD15, IGF2R, E2F4, ZNF512B, COL16A1, ADIPOR2, FLVCR1, TZMP1, PRRC2C, MRPL28, ATP13A1, B4GAT1, HNRNPUL1, MTFR1L, CTTN, SDHA, TF, RBM33, GNL3, PAM16, HYAL2, PHYHIPL, C11orf58, TTYH3, TRABD, NUTF2, MRPL48, COX19, PHF19, SCARB1, NUP85, WAC, MIF, C21orf58, BIRC6, RXRA, EIF4H, PSMB2, HSD17B12, SRSF6, ROCK2, RIN3, LYPLA2, KLHL14, CDK12, RPAIN, VCP, SLC22A3, EPS15L1, YWHAE, VPS54, NME2, WFS1, GTF3C1, GALNT2, PPT1, TARDBP, THOC2, FYCO1, TTC6, P4HA1, SP1, MBD3, DDX3X, PSME4, LSR, MCL1, SRSF2, WDR5, MTA1, GLDC, SUZ12, UBR5, ARFRP1, TIMM13, RPL5, RPS4X, TRIB3, SNRPA, F7, PBRM1, NR1H2, AP1M1, HNRNPU, FST, KMT5C, SVIL, NHSL3, TIMP3, MARCHF2, A2M, ZBTB7B, AFDN, MATR3, ZNF335, IST1, PBX2, MKLN1, RACK1, CHD6, NCKAP1, ATP2A2, INO80D, CAPRIN2, SH2B3, CHPF, PSMD3, MAPK1, TMBIM1, ZFTRAF1, SESN3, NCLN, TTC21B, ERF, N4BP2L2, STARD9, SLC19A1, RPS19, SRSF11, TET3, LAMA5, UTRN, LUC7L, ARHGDIA, DCXR, GATD3, PDCD5, NDRG1, DBNL, NACC2, PAQR8, CACNA2D4, ZNF609, GMPPA, SYNCRIP, STK35, ZSWIM8, XRRA1, CEACAM1, CTNNB1, NPDC1, TTI2, LRP10, PLOD1, CST3, LTBR, TBC1D20, TRIM66, NID1, EEF1G, ASGR2, CLCN6, AACS, SEC11A, COMT, GIGYF1, TMEM245, TCF3, WWP2, SELENOS, SORBS3, HNRNPM, ARHGEF2, ATG4B, MTHFD1, TEPSIN, AP1G2, PUS1, NPAS2, KANK1, MYC, PKMYT1, CPNE1, MTTP, SRRT, BRCA2, AURKB, IGSF1, SACK1G, MTOR, RXRB, TMEM184A, ZNF7, ANKAR, ATF4, TNFSF14, SASH1, QSER1, CCT7, ANKHD1, ZNF202, PRPSAP1, STAT6, MAST3, STT3A, STRN4, PPP4C, TMEM87B, GLYCTK, TIPE1, RNASET2, VWCE, CPN2, ARHGEF17, SEC61A1, TMEM37, SNX8, CHKB, CEMIP, PTCD3, NBPF1, EHMT1, EEF2, KAT7, CD74, OXA1L, SF3B3, TCP1, HNRNPA0, KLC1, DHX16, COPG1, TLN1, HCN2, CCT3, PTPRG, EMILIN1, RBCK1, EPB41L2, CHPF2, CD59, MELTF, UQCRC2, BRD10, XRN2, TRIP12, HNRNPC, C1GALT1, ARHGEF10L, RAB21, SFSWAP, NEK9, MAN2A1, ISYNA1, TUBA1C, NUCLEOLIN, HP1BP3, RPN1, SARAF, GJB1, ITIH2, CLUH, SERPINA5, CD164, RHBDF2, PGK1, JAG1, SMOC1, ANKRD10, AXIN1, NDEL1, HPN, ACAP3, UBTF, PSME2, POLR3E, MYH14, MRPL20, RCN2, GAA, FZD4, HELLS, TIA1, CHSY3, ST3GAL2, FSD1L, ZGPAT, RGP1, CHCHD7, RPS8, ERBB2, PUM2, TBL1X, TAF13, FUS, GLRX5, UNC13D, HACL2, TRIP13, RPS23, CPD, EIF4A2, TMEM201, TM4SF1, MGAT1, MAPRE1, PNCK, ABCB6, GRB7, ATXN2, ZNF142, LAMB2, CRIM1, COX5B, PACSIN3, PDS5A, ZNF514, XBP1, GTPBP2, NCOA2, CCDC88A, SORL1, DYRK1A, EXOC7, ZRANB3, DHCR7, CEP250, MAPK14, CFB, PLEKHG3, NSMF, SDK1, CSNK1E, NAA60, MDM4, CBS, INTS6, NR6A1, LTBP3, CTR9, ZNF587B, GPX4, SEL1L, ANKZF1, RPS7, KBTBD2, RDH13, LONP1, CSNK1A1, P4HA2, NELFCD, TGOLN2, PTPRS, CREB3L2, U2AF1, PGRMC1, DUSP9, CERS2, METTL3, GPS1, ORM2, TAMALIN, IGF2BP1, RBM41, CYP3A43, NCOA1, ARMCX6, TTYH1, CANX, KNTC1, TMEM106A, QPRT, PLD3, BAG6, ABHD17A, FNDC3A, ACADVL, TLR9, MFHAS1, TRNAU1AP, PRKRIP1, MGAT4B, SLC35B2, RNF40, TMC6, REXO1, LMNB2, TRIM24, BTBD6, ASH1L, NAGLU, GLG1, AKT2, STK25, KDM2A, SLC2A14, CSK, ATP6V1C2, IGF1R, ATG9A, SLC67A2, SGTA, MALRD1, ENTPD6, BRF1, DCAF7, FBXW8, CAMK2N1, NOP53, MAP3K11, ZDHHC2, DDX5, CNOT1, HS3ST3B1, SYVN1, LDHA, SYP, MST1, RBM4, CADM1, EXOC5, IL1RAP, CKAP4, CPSF4, PIP4K2A, NAGPA, CTSH, ARGLU1, CPVL, PHLDA1, EIF5, CARHSP1, NAV2, BMPR1A, FAIM, RNPS1, MOSMO, MAVS, BRD3, RAF1, DOT1L, TNPO2, SPTBN1, NTHL1, PLXNB1, COG4, CALU, CCNL2, EIF4B, DDI2, SEZ6L2, POTEJ, SNX10, ZNF207, UBP1, TECPR2, EIF5A, CHMP7, RNF113B, ELAVL1, SNRK, SMARCA4, WDR11, PMM2, FOSL2, AP5Z1, APOH, BCL6, ZMYM3, F2RL2, GPRC5C, SFPQ, GGA2, CDK8, DMTN, NFE2L3, SCART1, TXN2, SELENOP, ZNF503, SERINC2, CEP170B, UPF1, CEMIP2, DIDO1, RFNG, PSMA4, RAB17, PAN2, GOLGA2, RPLP1, RAP2B, KDM5C, RBMS1, ERGIC3, AMBRA1, CNKSR3, TMEM150A, NAB1, TINF2, PRDX4, RAB3GAP1, MARK3, ERBB3, PRKAB2, ABCA1, SLC38A12, FBXO11, COL9A3, ABHD2, NT5C3B, ZSCAN29, HNRNPA1, TSPAN14, PEDS1, GCN1, TARBP1, ACTG1, HK2, WNK2, PRORP, RNGTT, USP37, MEGF8, FLOT1, LAPTM4A, HNRNPR, C3, MRGBP, AP1B1, HIPK2, FASN, GJC1, RPL18A, REEP4, ELMOD3, NUP188, TMEM94, IER3, GIPC1, PTCD1, KDELR2, DELE1, ERO1A, TOMM5, LENG8, PMPCA, PTCH2, MDC1, ZNF292, CHCHD10, C3orf38, RPL8, RPL23, TMED7-TICAM2, P3H1, ERMP1, TAB2, CDK5RAP2, MST1R, NUCKS1, GNAI2, METRN, ANKRD30BL, CCNL1, UBE2I, F5, DNAJC1, LOX, SLC17A9, FTH1, ZP3, MTSS2, CRK, ARHGEF28, SCAP, JMJD7, ATRN, LRRC3, ZFP36L2, SLC35A1, ACSS2, CAVIN1, CES1, DYNLL2, PCBP2, TM9SF2, FAM193B, EDF1, INF2, SNX22, OS9, PFKFB4, ATP9B, CDK5RAP3, ADGRG2, PKDCC, CALM2, INAVA, PHLPP1, F10, NFAT5, POLA2, TMEM248, AARS1, ANAPC16, ZNF189, GATAD2A, GHDC, PVRIG, NCOR1, ZNRF2, PPIB, AMN, ARHGAP8, PABIR2, SF3B2, CALM3, PDF, SNAPC3, DYNC1LI2, NCOA6, HNRNPL, UBE2G2, NUAK1, FOXK2, BMP4, CTDSP1, SRSF3, SPPL3, SLC25A23, MIDN, RBFA, IRAK1, TWNK, LETM1, MCM3, FAM117B, SNRNP200, UBE2O, CCDC47, PPP6R1, POLR1G, AP2A1, CFL1, ASGR1, P3H3, VASN, HNRNPD, TOMM20, GLUL, PSAP, TNFRSF19, PRLR, MCRIP2, SEMA3G, MCM3AP, SULT1A2, LAMP1, ZNF263, CCND1, CLSTN1, CTDSPL, UBAP2, ARPC2, ID2, CALM1, MREG, MYCBP2, RBM12, ACTN4, SLC12A9, TMEM132A, SEMA3B, DCBLD2, XPO6, TMEM107, EIF4A1, SPNS1, CPE, SNRNP70, FBXO41, SHKBP1, TACC2, ATM, CAB39, AKT1, ERP29, G2E3, SNX17, ZBTB34, ANPEP, SNRPB, ACTR1A, CHTOP, MIER2, EGLN1, FGG, ARID1B, ANKRD28, OGA, FAM120B, NEDD4L, RPL27A, SLC3A2, UNK, SACK1H, PPAN, ITPK1, FANCA, RPL7A, APOL2, PLXNB2, FN1, PHF3, NPLOC4, RBBP6, WDFY2, FAM20C, CUL7, WAPL, UBA1, POU2AF3, EMC1, SLC25A10, HMBOX1, PABPC4, CD151, CDHR2, HP, RNF44, PLEKHG2, ZNF367, SLC29A4, MATN3, STX18, WDR83OS, BAZ1A, PCNX3, NAPA, ARF1, RBM6, B2M, MMP15, STRN3, RNF128, NAP1L1, DYNLRB1, SLC25A39, SLC12A7, CDC14B, BEST1, LRFN4, ICAM1, ZFYVE26, EPHB4, UQCC1, RPS9, UBB, PPIA, IGDCC3, RFFL, SPDYE5, RNF123, MORN1, HNF1A, P2RY11, GSPT1, TJP2, TNRC6A, RPN2, GRB10, PTOV1, PIK3R2, ZSCAN30, EHBP1, AKT1S1, APOB, APH1A, TUBG2, MRPL18, GRB2, AMT, ATP7B, CALR, PABPC1, SRPRA, CCDC57, CEP78, PGS1, CEP43, PROM1, RPL37A, TSC22D2, HIRA, BIVM, DEPP1, PSMB5, SLC2A3, CDC7, RPL28, CIC, GNPTG, CLSTN3, WDR90, EIF1AD, WTIP, SCYL1, DR1, PDIA4, LRP1, HNRNPK, CFDP1, CCHCR1, DSP, H1-4, CUEDC2, LRRC75B, RPE, PDE8A, KHK, ZNF789, ABCB9, ARSL, MC1R, CAPNS1, SLC75A1, EVPL, RRP15, LAMB1, RPL21, VARS1, IL4I1, MRPL23, LPIN2, TPI1, MERTK, WDR1, DEF8, C5orf24, YLPM1, TXNDC5, MPRIP, PHETA1, SP5, GPATCH4, ZFR, SLC1A4, ORM1, PHB2, WDR59, PATZ1, PHF12, SYNGR2, SHROOM1, ASPHD1, CELF1, PUS10, FGFR1, SERPINA1, GOSR2, METTL17, D2HGDH, USP31, MSH5, MAP3K2, HSPD1, HNRNPH3, KSR1, APOM, XRCC5, GCDH, IRGQ, THBS1, GLT8D1, IGF2, CNNM3, DNPEP, RPL13, CAPN7, RRBP1, ARID4B, NDUFV2, STK10, TENT4A, ADAR, PEX6, ERRFI1, AHCY, LRRC47, GNS, MAGED1, EPHA1, RPL23A, XPR1, REV1, TMEM74B, RABGAP1, PYGL, GDF15, AK4, PABPN1, UBALD1, CNOT6L, IFNAR2, NARS2, FARP2, TMEM79, APOA2, CCDC93, CRTC1, CDS2, CCNK, HLA-G, ABI2, COLGALT1, YTHDF2, ILF3, PLOD3, TNFRSF10B, NOS1AP, OAF, DPYSL2, MT2A, UPF2, CFI, ELOVL2, SLC4A2, ECI1, BABAM1, EIF3B, RPL19, TP53INP1, WWC2, KLHDC4, TLK1, XPO1, OBSL1, VAPB, SERPINE1, TRMT112, P3H4, FKBP14, STARD10, MAN2C1, RPS3A, IL32, MAT2A, ADGRG6, ANKS1A, CNP, HEXD, ANGPTL4, KIDINS220, MPHOSPH10, PDPK1, HNRNPA3, PEG10, ACLY, ACIN1, RPL10, FGA, FAM149B1, LRRC59, LIME1, SLC25A1, GPR146, DSN1, PCNX1, SPIN1, CSNK1D, TBCK, PSMA5, TRAP1, EMILIN3, BIRC2, SART3, USO1, SERPINA3, GMNN, DET1, LPIN3, ANAPC11, EXOC3L4, SLC2A1, RPS24, APBB2, IGSF8, TMA7, GLMP, AXIN2, TAF1C, CYP51A1, LAMP2, FKBP10, REV3L, SATB2, GNA13, PLK1, PERM1, ADCY9, EFTUD2, PRRC2A, GSR, ANKRD46, SETD4, RBM39, PPP1R3E, PRPF19, EIF3A, TMEM230, TIMP2, AARS2, TMEM141, CASP2, SCML1, SCD, SEPTIN2, KDM4B, MXRA8, COL2A1, RPS20, PRDX1, STK4, LIPE, TMEM120A, GDPD5, SRCAP, ZNF706, LDB1, RPS27A, SCRN1, DYNC1H1, COL8A2, ZNF395, AFG3L2, FTO, USP38, DSC2, ZNF516, LYZ, SLC26A6, MAPK8IP3, ITGA6, MDK, FBL, CCAR2, TM9SF4, PPIG, UBR3, MFSD11, SQSTM1, TATDN2, DDX11, SURF4, ARF6, CD7, ERLIN1, FGFR3, EPS8L2, ARFGEF2, ARHGAP17, STX16, GMCL1, PCYOX1, NCOA5, GGA3, SH3BP2, GRAMD1A, MINPP1, SF3B1, SLC47A1, SAP30BP, TMEM131, NOL8, DLG1, BCR, GRHPR, ABCC2, NMD3, FRMD4A, AZGP1, SLX1A, KHNYN, EIF4G2, TPCN1, MOGAT3, ZFHX3, PON2, RPL36A, ZNF251, ZNRF1, RPL35, CYC1, MRTFA, AHCTF1, EWSR1, DHRS2, BTAF1, NT5C3A, RAC1, UTP23, ZC3H18, ACAT2, APEX1, ADH5, UBE2J2, ATG16L2, U2SURP, ENC1, CPB2, L3MBTL1, POLH, ST3GAL1, SREBF1, CLIC1, SRRD, MAST2, STK11, BLCAP, HSPG2, LRPPRC, NOP9, ALKBH1, LARS2, ABCC1, RTKN, MED13, FADS2, EBP, CPSF7, WHRN, EPHX1, TPT1, NPC1, TMEM259, GRK2, NXF1, AUP1, GXYLT1, EPHA2, HERPUD1, EXT2, ID1, CLDND1, GPR107, PSMD13, HSD17B4, AMDHD2, MTR, PCNT, PLIN2, EDEM2, SRRM2, DDIT4, HLA-B, ARID1A, DBN1, ZNF500, EP300, FBRS, PPP2R1B, DIP2B, TK2, RIPOR1, CRLS1, PIF1, HINT3, MTREX, ZNF444, ALDOA, CLK2, GNA12, RTL10, CYP27A1, ENPP1, FREM1, ZC3H7B, SCAF8, SRC, SRSF1, NFATC2, ZSWIM9, PIK3CD, DLGAP4, MYH10, LGR4, FRAS1, RNF181, DGCR2, PXN, ARMCX3, CDK2AP1, DNAJC21, C1orf174, SDC1, PLOD2, FMNL2, JUND, EBPL, RNF103, TNFRSF12A, PCSK9, ZKSCAN3, B4GALT5, PHF10, RSPRY1, TMEM123, CNOT12, RPS2, PRMT2IP, RANBP1, SMC4, SHC1, TGFBI, TSC1, SEMA7A, UGDH, OGT, QARS1, TUBA1B, U2AF2, PPP1CC, UBR4, RPS11, SPP1, DBF4B, BSDC1, VOPP1, AKAP1, NECTIN2, RPS4Y1, UBAP2L, SLC25A16, INSIG2, XIAP, PLPP3, ATP9A, CTDNEP1, UNC50, PRNP, SKIC2, NCR3LG1, QPCTL, HSP90AA1, MTG1, ANKRD36B, ST6GAL1, HOXA3, FREM3, MTAP, ACSF2, NEU1, TNRC18, PODXL2, ARL5A, AOC2, FBXO2, CBFA2T2, DHX15, ZYX, MAD2L1, CARM1, ECH1, LRRC45, MYL5, SLC6A11, GLS, NSFL1C, ATP6AP1, DDX27, TAF1, AREL1, ZNF507, ITGB1BP1, KIFC3, DOCK1, NHSL1, ZRANB2, THEM6, RAP1A, ADGRL1, RNF121, AFMID, PCSK6, DUS1L, SLC13A5, MPV17L, CNIH1, SLC39A11, ACP1, TMUB1, CBX8, MKI67, STAT2, RBM14, GCAT, FAM135A, DSG2, PDXK, USP53, PCGF3, AFF4, UBE2R2, R3HDM1, LRRC75A, NISCH, DDX42, RPL3, TBL2, TMED4, SRM, ZNF219, ZNF384, PYCR1, NFE2L2, RB1CC1, TM4SF5, AFTPH, HIBCH, RNF149, SLC26A1, SUN2, TRIM41, TCOF1, CDK19, DDX39B, MLXIPL, TMEM80, MPC2, MESD, DAD1, VPS51, GTPBP4, ALKBH4, CSDE1, SLC5A10, TMED9, AMPD2, CTSA, IER2, SLC27A1, ZNF787, PGRMC2, ILRUN, IL17RB, DHCR24, PELP1, HECTD1, GADD45A, CDV3, TBC1D8, PTGES3, OGFOD2, TMBIM6, PROCA1, MICAL1, PTPRF, RPLP2, TULP4, ZXDC, NOTCH2, SPTAN1, PAICS, TKT, CCDC97, PIK3CB, SETD1A, PEG3, NASP, HEXB, RPL27, SPIRE2, ANGPTL8, RPS5, SLC39A10, TACC1, SPATA25, MTFR1, FOXP4, SMAD4, TKFC, NAT9, MYOM3, MEX3A, SLC20A1, REXO4, HM13, GSN, IQGAP2, CDK5R2, CHERP, POM121, LMF2, SIPA1L1, CYB5R3, DIPK2A, VTN, CTSD, HPS1, BRD4, SDC2, ZNF775, CCDC137, TSPAN4, SCRIB, VEGFA, HELZ, POLRMT, PIGQ, INPPL1, AGXT, APOE, CHP1, GNB1L, ESRP2, TICAM1, KRT18, GUK1, BAIAP2, CYBC1, HYOU1, APLP2, DTNA, ZNF652, MRPL51, ZNF276, BRD9, ARPC4, WDR73, CDT1, NR0B2, PRR14L, TAPBP, RBM12B, POR, ATP5MC3, USP36, TNIP1, SSC4D, PGC, AHNAK, UBC, VWA1, DLEC1, LMTK2, HDLBP, CTSB, CRLF1, EHMT2, SQLE, FAM229A, TUBA1A, ZNF217, DDX19B, TFR2, ARHGAP35, NTMT1, TCEA3, SFI1, TTC28, SMUG1, HES4, TRPC4AP, PFN1, TMEM161A, DDR1, CRAMP1, SPTSSA, H2BC15, MAN1B1, NKX2-3, SH3TC1, MCRIP1, MAEA, HTT, MZT2A, RNASE4, TCIRG1, WDR74, ATAD3B, MYO1G, SLC12A4, TBC1D2B, R3HDM2, FLNA, CDH2, VKORC1, B4GALNT4, MVD, PRPF8, FADS1, UGT2B10, RPS16, ASPH, WRNIP1, HHEX, TRIM33, TXLNA, NUCB1, RNF43, SURF1, HDGFL2, TBC1D5, NIBAN2, TAOK2, TCF12, ITGB5, UBTD2, NUS1, GOLIM4, ELL2, HSP90B1, BCL2L2-PABPN1, ACTB, LGR5, STRADA, RSL1D1, PHRF1, COL7A1, CUL4B, POLR2D, NR2F6, CD46, TGFBR2, ABCA7, RARRES2, CELSR2, TCF25, DDX17, GET4, ZDHHC16, PPP3R1, ETFA, CEP131, PCED1A, PTBP1, ILF2, DQX1, MRPS9, MYL6, KIAA2013, NEDD9, RCHY1, DLG3, POLE, BIRC7, IRF3, SCAF1, RASSF4, PNPLA2, VMP1, BSG, MAP4K4, SMC1A, MYDGF, KANSL1, NPTXR, CARD10, FBXO17, ALDH16A1, COL27A1, IL6R, PHPT1, HSP90AB1, HELZ2, STXBP3, RRM2, TEDC1, CCDC183, MAP4, BST2, AHSG, FARP1, LUC7L3, DNAJB12, RER1, TAB1, BCAP31, PFKL, MIB2, ATP1A1, ATAD5, NDUFA11, C4A, KRT8, FLNB, PKM, LAPTM4B, TAP2, TFRC, EPN1, FXYD2, DNAJB6, SLC7A2, WDR6, HS2ST1, SLC39A4, TAP1, PLEKHJ1, C20orf144, PTMA, ENO2, WDR82, CSKMT, RECQL4, ABHD12, SCLY, MARS1, RBMX, TM9SF1, SYNE3, CCDC51, TFF3, FUT6, RILPL1, DCTN2, YBX1, RPS14, IDI1, SEC24C, NLRP6, SPIRE1, PSMA7, GANAB, EME2, SF1, SMG1, SLC39A7, HSPA5, TDG, KIF1B, KIF1C, NR2C2AP, PAQR4, SSU72, NFYC, ADPGK, ANKLE2, RAN, RPL29, ARHGEF40, XRCC6, ATF5, VPS16, LYRM1, ZNF445, NADK, DMTF1, SORT1, VIL1, CCDC134, GGA1, SDF4, EPCAM, PSMG4, CCN2, FBXO7, ALG12, SCAMP4, ABCC6, CPSF1, LMAN1, BLTP2, PTP4A1, FLII, RSKR, HLA-A, ADSL, POLD1, PDIA6, SSR4, DGCR8, MGRN1, ATP13A3, NONO, ETS2, KMT2E, MCF2L, IP6K2, CCT4, HEPACAM, YIPF3, URGCP, LSS, GPR157, PLXND1, MARK2, ATP1B1, SERPIND1, CES2, NFATC3, PTK7, TFEB, NOMO1, KDELR1, BCAM, CEP72, SMG5, VAT1, HAUS4, RAD21, ACTR2, FABP1, CYBA, ATN1, RPL10A, ALDH1A1, ACAA1, KISS1R, RBM19, TPP1, RPS6KA3, ARID3A, IFNGR2, ORC2, PPP2R5A, AP3D1, RHOB, RHBG, RPS21, ASCC1
Column: 41598_2019_47552_MOESM2_ESM.xlsx-B_496_02-ID
Caption: As indicated in Fig. **1**  Suppl. Table 1

Genes (452): RPL18, FAM20B, NOP53, PIEZO1, RPLP2, PNN, PCSK9, ANXA11, ELOF1, APC2, APEX1, CCDC183, SERPINE1, ZNF43, C20orf144, RCC1, RABL6, PLEC, ESRRA, SLC3A2, SMARCA1, RPL32, MFHAS1, RPL13, ZBTB25, PGGHG, GNAS, XRCC3, ANAPC5, NKTR, RTN4, RPL21, RNASET2, KLHDC8B, SH2B1, LRP1, CNNM3, PFKL, RACK1, A1BG, SPPL2B, SLC35H1, RPL39, P4HB, SLC2A4RG, SLC6A8, SEPTIN2, ACVR1, APOB, UNKL, KSR1, GPC3, DNM2, RPS13, LEPROT, DENND1B, TTI2, BCL7A, DNAJC5, HBP1, PPP1R3E, APOE, FBRSL1, SEMA4C, SDR39U1, DLK1, UBALD1, A2M, UBC, TBC1D2B, ZNF512B, FASN, SRSF5, CYBA, RNF168, CCDC91, P2RY11, ASPSCR1, DDHD2, GLDC, C1orf216, HBG1, CEMIP, NR2F6, RNF44, EPS8L2, RBMX, PLXNB1, IDUA, MTA1, TFRC, TKT, RPL13A, FBL, NUCB1, CXXC1, ZNF251, CAPN1, FSD2, PLEKHF2, ARFRP1, CBS, GLUL, RPS16, ANGPTL8, SLC39A3, RPL3, FLCN, RALA, ANKRD28, C2orf72, MAT2A, TMEM259, GLG1, GPX4, MGAT5, IER3, VPS8, SQSTM1, ZNF281, SLC1A5, RPS6KA1, RNF166, TRA2B, OTUD5, KCNH2, KIFC2, NFE2L1, GTPBP4, PTP4A1, MIIP, AHSG, PRKCSH, RPS2, TICAM1, HNRNPA2B1, DCAF1, HCN2, EID1, TCF25, EIF4G2, NAMPT, VEGFA, GALNT16, COA6, PGK1, PTK7, RPS7, SACK1A, SOX12, RNF149, EIF1, UBAP2, PSMB4, COX7A2L, SLC39A4, MFSD12, PTPRF, ZFTRAF1, COMT, EIF4A2, WWP1, PHB2, AGRN, AMDHD2, RPS3, CEP43, LGALS3BP, KIF18B, RPS28, SEC61G, GANAB, CDV3, GGCX, RPL36, C2, CPOX, PIGH, COX7C, SREBF2, SREBF1, ALDOC, ARL6IP1, BAG6, CES1, CDK5R2, GPI, SNRNP70, TULP4, SKIC2, TMEM107, NT5C3A, EGFL7, FOXJ3, RPL17, EEF1A1, MICALL2, OAZ1, STK25, CES2, RMDN3, CRLF1, YPEL3, INSIG1, MFGE8, RBM14, PA2G4, TAOK2, EEF2, GNL3, TELO2, ANO9, VTN, RHEB, PKP4, E4F1, DDX5, YIF1B, TAF1D, WDTC1, DKC1, RPL10, NAP1L1, LUC7L3, COL9A3, NELFB, BSG, TMEM141, MST1R, FADS3, RPL35A, FUS, ROCK2, ALDOA, EIF6, FOSL2, LASP1, NCLN, RPL7A, ADAT3, SLC2A14, SPN, GAK, RNF128, PLOD1, UBE2J2, MAPK8IP3, DAZAP1, SIM2, YWHAZ, CKAP4, MANF, CYC1, CTDSP1, COL27A1, WAC, SLC39A14, BAZ2A, RPL23, ISYNA1, MARK2, HNRNPAB, SPG21, LAMA5, DDX39B, RBBP6, CKB, FN1, ASPNAT, INSIG2, GAA, FAM76B, STXBP2, USH1G, SEPTIN5, CAPNS1, CPE, DUS1L, SPAG7, RPL4, HDAC7, HMGA1, EIF3L, VAMP2, COL18A1, PHF19, C3, SNRPA, TRIM28, DAPK3, UQCRH, HYOU1, DENND4B, RRP1, PNCK, RPL23A, MAX, RPS6, CNOT6L, CHPF, LENG8, SLC26A6, XPO6, ZFHX3, UBE2G2, TMC6, TMEM248, RABGGTB, APOA1, H3-3B, GLRX5, SRRM2, PRDX2, SDF4, GUK1, SLC16A3, FLVCR1, NKX2-3, ZNF276, PLEKHH3, TGFBR1, HSPA8, POLR3E, TNPO2, TXNDC5, SURF4, RPS11, IGFBP1, GSN, STK11, CEBPD, NACC2, NARF, MTCL2, FBXO30, AMBP, ACAP3, ARID1A, PPP2CB, INTS11, NR6A1, SENP6, PAX8, MC1R, PKM, PYCR1, CAP1, SIRAL2, USP14, TCP1, CDK8, UNC5B, CHD4, TLE5, AHNAK, GCLM, SIAH1, EEF1B2, ANKRD30BL, ALB, TUBA1C, YWHAE, ITIH3, ATP2A3, CD81, MFSD11, AGPAT4, APOA2, BRD4, NDUFS7, INPPL1, DGCR8, ARL6IP6, PRPSAP1, ATXN2L, ZNF692, B4GAT1, H4C8, RNF187, RPL5, GOLPH3, SDF2L1, CLTC, NKX3-2, ERGIC3, AKT1, LSM7, MCL1, CCDC9, RPL8, CLCN7, SERPINH1, H1-10, SPHK1, TMEM37, HBE1, NDUFB11, EPHA2, SLC2A1, YY1AP1, LDB1, DYRK1A, CHD2, PSAP, LRPAP1, NAA15, TF, TTLL3, HNRNPH1, VPS28, ZBTB7B, MYH9, PCYOX1, TTYH3, PPP2R1A, RPS20, OBSL1, EEF1D, SERPINA1, NUP210, PKLR, DIDO1, GRIPAP1, AKT2, YTHDC2, STRN4, ATP6V0B, FASTKD4, C21orf58, NXF1, TAB2, FAM53C, BCR, CHTF18, MRPL48, CHCHD7, SAP25, SLC25A39, SEPTIN9, DCXR, BRD9, USP38, ACTB, RPSA, GADD45A, TXNRD2, GAB1, CEMP1, NUMB, ELOVL5, GP1BB, GGA2
Column: 41598_2019_47552_MOESM2_ESM.xlsx-E_bound_RNAs-ID; 41598_2019_47552_MOESM2_ESM.xlsx-E_bound_RNAs-Gene_stable_ID
Caption: As indicated in Fig. **1**  Suppl. Table 1

Paper: PMC6667500 (part 1 of 2)
